Source: Rummagene, which extracts columns of genes from supplementary tables. Genes are given as human symbols even where the study used another organism, and not in the table's order.

Genes (19): COXFA4, HK2, UQCRQ, ALDH2, COX6C, ALDOC, NDUFB3, NDUFS8, PGK1, COX7B, AKR1A1, NDUFAB1, NDUFA7, GAPDHS, LDHA, ENO3, PKM, COX6A1, COX5B
Column: mmc1.pdf-0-NDUFC2

Genes (13): PGM1, GPI, PKM, ENO1, HK2, GAPDHS, PFKM, HK1, ALDOA, TPI1, ALDH2, PGM2, PGAM1
Column: mmc1.pdf-2-Target

Paper: PMC13589942
